Gene lists read by software from the paper's tables and supplementary files (Rummagene). Names were converted to human gene symbols, whatever the organism studied; row order is not kept.

Genes (29): AGL ACADM GBE1 OGDH PGM1 ACADVL FH HK1 GPI SLC25A20 ACO2 ALDOA IDH2 G6PD RPIA ACADS SLC2A1 CPT1A GYS1 TPI1 MDH2 PCK1 SUCLA2 PGK1 CPT2 TALDO1 HADH GCLC GSS
Column: v1.xml-Table_1-GENE

Paper: PMC12584116
